Paper: PMC13722027
Gene lists read by software from the paper's tables and supplementary files (Rummagene). Names were converted to human gene symbols, whatever the organism studied; row order is not kept.

Column: v1.xml-Table_3-Name
Genes (7): ARHGAP31, CP, CS, NPHS1, SCT, SPATA6, XG
